Gene lists read by software from the paper's tables and supplementary files (Rummagene). Names were converted to human gene symbols, whatever the organism studied; row order is not kept.

Genes (39): FGF9, NOS2, RUNX2, BMP4, MYCBP2, FGF18, SALL4, TCF4, LEF1, CCN1, NRCAM, VEGFA, PPARD, L1CAM, SOX17, CCND1, BIRC5, CD44, EDN1, ATOH1, SOX9, EPHB2, DKK1, JAG1, TCF7, GREM2, ID2, AXIN2, SOX2, FOSL1, MYC, MET, GAST, LGR5, CLDN1, FGF20, MMP7, TIAM1, JUN
Column: 12964_2024_1566_MOESM1_ESM.pdf-7-Unnamed_1

Genes (37): RHOU, SFRP2, BMP4, CTLA4, NEUROD1, CDKN2A, STRA6, CCN5, PTGS2, CCN4, GCG, CDX1, MMP3, GJA1, GBX2, PITX2, TWIST1, IL6, MMP9, CDX4, EN2, TBXT, BGLAP, CDH1, EDA, IGF2, GJB6, IGF1, VEGFC, EMP2, SIX3, IRX3, ABCB1, NEUROG1, NKX2-2, SFTPC, RXRG
Column: 12964_2024_1566_MOESM1_ESM.pdf-7-Gene

Genes (11): ISL1, MMP2, MMP26, DLL1, SNAI1, WNT3A, FZD7, POU5F1, NANOG, FN1, FOXN1
Column: 12964_2024_1566_MOESM1_ESM.pdf-8-PTTG

Genes (12): UBXN1, CXCL8, SP1, PROX1, EN1, TNFRSF19, FOXC2, IKBKG, RET, GATA2, VCAN, GATA3
Column: 12964_2024_1566_MOESM1_ESM.pdf-8-FGF4

Paper: PMC10941375
